Gene lists read by software from the paper's tables and supplementary files (Rummagene). Names were converted to human gene symbols, whatever the organism studied; row order is not kept.

Genes (52): ZDHHC2, MARCHF2, FERMT3, GRAP2, S100A1, GNG11, IRAG1, ILDR1, RGS18, MAPRE3, F11R, TUBB1, CLASP1, ILK, EGLN3, MAP2, MPIG6B, RAB27A, VWF, VCL, TUBA4A, ITGB3, MRPS6, TSPAN17, CLTB, FXYD4, REEP2, PDLIM1, CTTNBP2, MAGED2, MYL9, TGM2, LIMS1, CLU, WWOX, RILPL2, TOM1L1, PARVB, DSTN, DDAH2, SYNJ2BP, MAPRE2, CROT, MYLK, ZYX, FHL1, PDZK1IP1, MPL, SMOX, LGALSL, RSU1, F2RL3
Column: Table13.xlsx-lightcyan-Unnamed_1
Caption: Click here for additional data file

Genes (31): ZNF835, RHOQ, SLC13A5, E2F1, CARD9, ITGAX, ZCCHC14, SRGAP2, ACP2, FOCAD, ADAP1, ITSN1, HOGA1, CHI3L1, PWWP2B, SCARF1, MYO1F, GPBAR1, AGO2, ADRB2, IGSF8, MCEMP1, PIGF, SLC12A7, PKM, MAD2L2, TIMELESS, SLC26A6, FAM20A, TSPAN32, FAM111B
Column: Table13.xlsx-lightyellow-Unnamed_1
Caption: Click here for additional data file

Genes (50): ABCD3, PAK2, ELP1, LTN1, EXOC4, EXOC5, CPOX, COMMD10, CCNY, MOB1A, IFT54, MAP3K7, BRAP, RAB3GAP2, SLU7, ZNF248, API5, PAFAH1B2, SLC35E2B, TNFAIP8, PDZD8, CDC73, YIPF6, ABI1, RPE, TNFSF8, AIDA, CAAP1, MARS2, RAB10, CAPZB, CLDN12, MSN, ZNF16, ATE1, IPO7, CCDC6, YWHAZ, SLC39A6, RNF185, DIPK1A, THUMPD1, DEK, NRAS, MDFIC, SCYL2, SEC22A, CTDSP1, ZHX1, CNOT6
Column: Table13.xlsx-orange-Unnamed_1
Caption: Click here for additional data file

Genes (33): NAA15, TMEM209, SKA2, SLC38A6, ZNF570, UFL1, ZNF689, ILF3, KIF20B, HACD3, ATAD5, BRIP1, CIP2A, E2F7, METTL4, CHEK1, DCAF17, DEPDC1, CLSPN, CCNJ, SCARB2, DSN1, DNTTIP2, SAAL1, SYNJ2, PARPBP, ACBD5, LARP4, AFG2A, TASOR, BARD1, UBA2, ALG10
Column: Table13.xlsx-paleturquoise-Unnamed_1
Caption: Click here for additional data file

Genes (130): ZDHHC3, PLIN2, ADAR, ZNF226, P2RY2, PARP14, HES4, THEM6, IRF7, CNP, VCPIP1, CMPK2, EPSTI1, PSMF1, TENT5A, CASP4, GMIP, SHFL, UBA7, TRANK1, TDRD7, EIF2AK2, IFIT5, PDE6C, STOML1, STAT2, USP25, TREX1, PRKRIP1, GBP4, IL3RA, RIGI, RBKS, FAM3B, LGALS9, C1D, IFI16, CGAS, RTP4, DYSF, STAT1, ATAD1, H2AC6, ORAI2, CMTR1, COX7A1, DHX58, NMI, HSH2D, PARP10, OAS2, IFI44L, CD53, PML, IRF9, SLC28A3, RNF10, PARP9, TRIM21, ISG20, SIGLEC1, LIPA, KIAA0232, IFI44, CTNNA3, MX1, SYTL4, FOXS1, BIN3, PLSCR2, CMTR2, AGRN, NAMPT, DTX3L, TENT2, ZNFX1, RSAD2, RAB20, ZNF628, MMP8, MX2, PGLYRP1, IL23A, IFITM3, ADGRG3, ZNF710, S100A9, IFIH1, ATP8B4, FHIP1B, SEMA4A, RNF114, S100A8, BMX, DRAM1, PNPT1, ZBP1, KHNYN, ALKBH1, CHMP5, RNASEL, SULT6B1, BCL2L15, ARHGEF10L, IFI6, IFI35, USP18, TRIM25, PARM1, IL15RA, MORC3, HERC6, SASS6, VMP1, LAMTOR2, CASP1, TRIM14, ISG15, SAMD9, NDUFAF6, HERC5, E2F3, ELMO2, RAB3IP, PARP12, TMEM140, RBCK1, LGALS3BP, XAF1, UBE2L6
Column: Table13.xlsx-purple-Unnamed_1
Caption: Click here for additional data file

Genes (181): LAX1, MBD6, PRICKLE3, PIK3CD, NAV2, NUP210, GORASP1, TNF, ZNF445, NADSYN1, ZC3H11A, ABCC10, PPIL2, STAT5A, TRMT13, GPR107, ITK, ELF4, KSR1, FBXO21, RBSN, PATL1, TLR3, RNF157, FAM120C, ZBTB43, TWF1, PDPR, IKBKE, LCORL, LEPROTL1, ROGDI, ZBTB4, POGZ, CRTC3, CD2, ODAD1, UBP1, FBXO4, KIF7, USP42, SUPT20H, LCOR, KDM7A, NABP1, SLC4A7, MALT1, ZGRF1, PNPLA7, PLCG1, ARHGAP39, TAPBPL, TFCP2, BLTP3A, ARHGAP33, CAMSAP1, TNRC6A, RPS6KA6, SMAD3, EPM2AIP1, PITPNC1, CCDC50, ZFAND2A, ZDHHC8, ANKRD52, SUFU, CASKIN1, RBM33, PHF11, RAB11FIP4, CHD3, UVSSA, SLC7A6, SIDT1, RUBCN, ABCD4, RFX7, SUN1, TCP11L1, NEMP2, VAMP5, FLVCR1, JADE1, ZKSCAN8, SLC25A36, TAF1, CRAMP1, NAA16, NOTCH3, MDC1, TMEM179, RBM25, TNFRSF10D, KLC1, CCDC142, NR2C2, PPP1R12B, FMR1, SSH1, TSC1, MAN2A2, ARIH2, KIAA1958, PRDM15, ZFP2, CASZ1, DENND4C, GIT2, SMIM33, STAT4, PBX4, GHSR, PCNX3, UNKL, DPP7, MAU2, ATG16L2, LCK, RIPOR1, SLC25A27, PPP2R5C, MYPOP, BICRA, PIGA, TAMM41, PHF8, ODF2, SETDB1, FAM8A1, NFRKB, CLCN6, CD6, SYNE2, CNNM3, CBLN3, MLLT6, EXD3, RIC8B, DTX1, MDM4, SMC5, OTUD4, TESPA1, RCOR3, PTPRE, JAK3, ZNF518B, ZSWIM8, LCP2, FAM149A, RERE, SLC37A3, RUNX2, UBASH3B, PIGN, DCUN1D1, RIC1, STX16, ABI2, CPSF6, WIPF2, ZNF12, UPB1, USP49, GDPD5, EEIG1, KIF21B, SETDB2, TIA1, ZBTB40, RAB11FIP2, CDC7, CRACR2A, SLC66A1, ZNF827, ZNF331, IMPG2, GNB1L, BSPRY, TBCEL, FBXL20
Column: Table13.xlsx-red-Unnamed_1
Caption: Click here for additional data file

Genes (51): RANBP1, POLR2L, GAPDH, ACTB, MDH2, RMI2, MND1, SPCS1, BCCIP, ADK, ATP5PF, KRTCAP2, NELFE, MRPS18B, DBF4, RAN, PRDX1, APOO, HNRNPAB, MTHFS, BET1, CDK2AP1, MDH1, MPC2, ECE2, TMEM126A, SLC7A5, PABPC4, TUBA1B, SSRP1, LDHB, COXFA4, HPF1, LY86, PPDPF, MRPL2, NME2, DUT, ATP5MC3, TMEM126B, CENPX, EIF5A, PA2G4, NDUFV1, PDHB, HSPE1, DERL3, NPM1, NOP58, PTMA, GPR25
Column: Table13.xlsx-royalblue-Unnamed_1
Caption: Click here for additional data file

Genes (15): TMA7, HSF2, CCDC85A, GRIA1, SNRPG, CISD1, TMEM35B, MBD2, ELL3, TUBA1C, ANAPC15, LSM7, ZNF143, HSPB8, SMARCB1
Column: Table13.xlsx-saddlebrown-Unnamed_1
Caption: Click here for additional data file

Genes (85): TFDP1, ARHGAP6, CCR8, GLB1L, ZNF398, SNTB1, SCLY, HPS5, PPP3CC, GFI1, BHLHE40, SYT11, MAP3K8, RHOF, PDCD1, IRAK3, SUPT4H1, ABI3, KLRK1, ADGRG1, WNK2, ABHD15, PTPN4, LIMD1, ZMIZ1, CD96, NCR1, RASAL2, ARHGEF3, SLAMF7, CCL5, ARHGEF6, TRPM2, PLEKHF1, RUNX3, RPS6KA1, ATP6V0A4, PAX5, ZBTB42, LAMP3, SLCO3A1, KIR3DL2, PTPRF, NCOR2, RILPL1, LLGL1, CCR5, IL2RB, NKG7, ADAMTSL4, P2RX7, TRERF1, PRR5, TBKBP1, ZNF683, RASAL3, GNLY, IL12RB1, XYLT2, PITPNM2, SYTL2, CX3CR1, PRF1, FLNA, DTX4, CEP85, S1PR5, ATP6V0A2, TMEM268, HOPX, DAPK2, PGLYRP2, SIRT6, STK10, RILP, POGLUT1, SAMD3, IL12RB2, TMEM63A, GZMA, SH2D2A, ITGAL, MEF2D, FUNDC1, SH3BP1
Column: Table13.xlsx-salmon-Unnamed_1
Caption: Click here for additional data file

Genes (27): CYP2U1, MEX3B, PHF20, SATB1, PIM2, ZNF286A, RASA2, CYTH3, ZNF512B, TCAF1, CERS6, PPFIA2, CEP68, MLLT3, TMED8, ZNF711, ZNF623, TNRC6C, LEF1, BCOR, AXIN2, ZKSCAN4, CDC14A, HOOK1, AHCYL2, S1PR1, TP53INP1
Column: Table13.xlsx-sienna3-Unnamed_1
Caption: Click here for additional data file

Genes (40): KLHL26, FOXRED1, CA4, MYSM1, SPPL2B, IKBKB, PI4KA, PCNT, GBP5, GRIPAP1, CDK11B, SLC25A37, SLC9A8, ZNHIT3, LRRC32, SLC60A1, DCAF4, RPP30, PRKDC, SEC61A2, TMEM106A, TENT4A, CRTC1, NDUFAF5, TIPIN, SYNPO2, OGA, PDE5A, SZT2, ELAC2, NAPA, MOV10, RAB11FIP3, WRNIP1, ZCCHC2, CEP164, ZNF862, NLRC5, CAPN15, ABHD1
Column: Table13.xlsx-skyblue-Unnamed_1
Caption: Click here for additional data file

Genes (10): SLC11A2, CILK1, MRTFB, PHLPP2, ANKRD50, SPSB1, TBC1D8B, IDS, ADAM17, KIF5B
Column: Table13.xlsx-steelblue-Unnamed_1
Caption: Click here for additional data file

Genes (72): GPC6, CP, STK11, TM4SF19, LOXL3, MSL1, TSPAN15, KLHDC8A, NFATC1, CCDC88B, EFNA2, EGLN2, PPM1N, DGKZ, SERINC4, CLK4, SAT1, SEMA3B, SERPINI1, TRPV2, SLAMF6, NLGN3, UPK1A, IQCE, NQO2, PKD1L3, LSMEM1, MARK2, REM2, TMEM88, ANXA9, ARRDC5, SLC10A1, PHF21A, TMEM265, ACTA2, R3HDM4, AOC2, MACROD1, CAMK2G, JPT1, OBSL1, IL4I1, OPRL1, FAM229A, KCNK7, SCUBE3, KAT8, MTMR9, STAC3, SMPDL3B, GAS6, FXYD5, GLI1, SAFB2, ITGB7, PIP5K1C, ULK1, TBC1D10C, AKTIP, TESK1, FHOD1, SYCP1, CBLC, CACNA2D4, RNF31, MED15, KLHL22, SLC6A2, ANKRD2, ACD, VSIG4
Column: Table13.xlsx-tan-Unnamed_1
Caption: Click here for additional data file

Genes (482): ANKS3, TOP3B, SRSF5, ARHGAP45, SRRM2, RP9, RSPH9, SCNN1D, PHF1, TM7SF2, PARP6, SLC25A28, KLHL17, ECSCR, HAAO, GPSM1, SNRNP48, FFAR1, PLA2G4B, TRAPPC6A, CXXC1, AP1G2, SMUG1, NSMF, NTHL1, GJC2, DGKA, GHDC, DGAT1, CROCC, ARMC8, GLDC, CARD19, HDAC7, NAPB, IFT52, MGARP, GTF3C5, NTNG2, ZNF74, CLDN15, RSKR, NPHP4, CCDC77, SLC22A17, KIF9, MPND, DENND1C, HEMK1, RAB25, KCNIP2, SYMPK, KLHDC4, CCNL2, TRIM17, SRSF11, SNAPC4, TOMM34, THAP8, GNPTG, TMEM161A, PLCD4, CCNL1, YPEL4, CNTROB, TMCO6, PNISR, TRMT44, COX20, SPON1, MIA, ZFTRAF1, THBS3, AMH, NICN1, TUBGCP6, ULK3, PFDN4, ZNF576, KMT5C, HGS, AMY2B, CARMIL2, ELF3, AMPD2, MIB2, PPOX, CPT1B, MAP4K2, ACAP1, PCOLCE, ZFPM1, EFCAB7, KIRREL3, SLC25A41, QRICH2, SLC27A5, SLC6A20, DNM1, CTC1, HYI, PTOV1, MAP3K10, CLCF1, AMT, FAM3A, CDK5RAP2, CREBZF, ZC3H12D, CABIN1, AMN1, MUS81, GUK1, WDR6, NOL7, TRIM52, DQX1, PTBP2, ZNF444, TARBP2, ZNF692, DVL1, PPP2R3B, CBX7, CDC34, HAUS8, CMC4, RAB4B, GDPD3, AMHR2, INPP5E, HDAC10, HDHD5, EED, TRAF2, LGALS4, TRAF5, SLC75A1, CCNP, CHRNB1, PCBP4, INPP5K, GATD1, ACAD8, CATSPERD, TAP1, MSANTD2, SFI1, TCFL5, ADCK5, ATP2A1, FGF2, TTLL3, FASN, TRA2A, PALB2, PRPF39, AGER, PCED1A, QTGAL, RDH5, CENATAC, OLFML3, BCL2L2, ZFC3H1, CLCN2, AMDHD1, SYT3, RASGEF1A, RBMX2, PEX26, RTEL1, ITGB1BP2, ADGRL1, P4HTM, CAPN10, WDR25, FUZ, MCRIP2, VPS52, PDZD2, TPRA1, ZCWPW1, NDOR1, ANKRD13D, ZNF75D, MTMR7, DGCR8, SH2B1, MZF1, MAGED4B, CDK16, ESPNL, SLC34A3, NEK8, RPUSD3, CCER2, MAPK8IP3, FAM193B, TLCD3B, SLC23A1, CLN3, ATP2C2, RELL2, RGS9, PTPN23, COL18A1, SLC12A9, SH3GLB2, ADAMTS10, GNAS, AKT1S1, GUCY1B1, TMEM86B, KLC2, CUL9, TP53BP1, EVL, ANKRD39, ABCA2, TSNARE1, SCN4A, KCND1, MIER2, LPCAT4, LY6G5B, ZFP28, DOCK9, PCID2, CPSF4, SLX9, ZNF787, PIK3R2, INF2, CCDC17, APBB3, ANO8, ASXL1, SLC68A1, SPATA7, SLX4, MSS51, CTSK, MCRIP1, SUGP2, TTI1, USP20, ATAT1, PLAC9, KLC4, TOM1L2, HGFAC, SLC37A1, PPP1R12C, LMF1, KRTCAP3, DDX5, ZNF276, ECHDC3, LRRC45, TRPM4, AKAP17A, DNASE1, PAQR6, GGT7, MED25, IDH3G, DCAF15, FNBP4, FCHSD1, MASP2, PLEKHG2, SUSD3, PLPP2, SRSF6, RGP1, TNFRSF4, RIPK3, PACC1, SPSB3, PUS1, TMEM63B, NXF1, TONSL, EEF1AKMT1, PITPNM1, ZAP70, PAXBP1, PIDD1, TULP2, ITGA10, NCKAP5L, TMUB2, PKP3, DFFB, ADAMTS6, ABCA7, TNFRSF25, RNF215, TARBP1, PGAP3, PPP1R3F, CACNB2, GCDH, ZC3H7B, FAAP20, KBTBD3, GTPBP3, CPSF1, PLCB2, WDR13, RHBDD3, LIN7B, DBN1, MGAT4B, DLEC1, ARHGEF39, MAP3K12, SLC25A42, TENM1, MAP2K2, REX1BD, MGRN1, SPDYA, LRRC24, MROH1, TXNRD2, HEXD, LENG8, PANX2, RNF126, ASB11, CRYZL1, INTS6L, ANKRD23, NECAB3, USB1, TERT, CATSPERG, MATK, NELFA, GREB1L, CHMP4A, ACAD9, HPS1, SSBP4, GABBR1, NPRL3, AFMID, LAS1L, THAP3, FLT3LG, FOXO4, BCLAF3, FBXO24, NAF1, JMJD8, SSH3, ASPSCR1, MRM2, FANCA, ACAP3, DDX39B, ARRDC1, PLEKHJ1, DLG4, SMG9, ZMYM3, DRC4, DTX3, SLC25A22, VAMP1, ZFYVE27, NOL3, PTDSS2, EML3, CEP95, HAUS5, ACTR3B, SPG7, WHR1, TNNT3, UCKL1, DNAJB2, IL18BP, TMEM138, AKAP8L, UPK3B, ENGASE, SLC39A5, ADSL, FBXO9, XPC, PRSS53, TMEM80, FBXW12, DNMT3A, SYNGAP1, ZNF500, TECPR1, NRBP2, SAP25, ESPN, EME2, CCDC183, RSPH10B, TPM2, OSBPL7, KLHDC8B, SRSF7, LAT, SV2A, PLPPR3, SLC41A3, DCUN1D2, TMEM225B, DENND6B, HMGCL, RABEP2, CCNYL1, ZGPAT, SIGIRR, DHX57, MCC, SPINDOC, CDC42BPG, SCRIB, TMC6, COQ8B, HAGHL, TIAL1, PPP6R2, TMC4, ZNF653, CAMTA2, P3H1, RPS6KB2, PRPF40B, EHBP1L1, RFNG, ACTR1B, WRAP73, CLASRP, COQ6, ANAPC5, TMOD4, ARGLU1, ABTB1, RPAIN, IFFO1, RPRD1A, OGT, TSSK3, ERAS, CDAN1, CACNA1H, SYT2, UFSP2, PHKG2, TFPI, ARMH2, ALG12, FFAR3, LUC7L3, ZNF93, DNMT3B, GLI4, AK6, GAPDHS, POMT1, SLC9A5, LUC7L, APBA3, MINK1, GNL3L, SLC52A2, MEGF8, ISY1, IRF3, CCDC120, DGCR2, CDH24
Column: Table13.xlsx-turquoise-Unnamed_1
Caption: Click here for additional data file

Genes (28): ZSCAN29, SFT2D2, ZBTB21, GABPB2, CCNT1, ZNF652, SLC9A9, ATM, SIKE1, IKZF4, RHOBTB1, TBC1D2B, CIT, SLC7A1, DPP8, MAP4, RIF1, LRRC58, IKZF1, SREK1IP1, EML4, RFC1, AP5M1, FBXO7, IL21R, PM20D1, FSCN1, MBTPS2
Column: Table13.xlsx-violet-Unnamed_1
Caption: Click here for additional data file

Genes (28): ICA1, SERINC3, WBP1L, PRKACB, RANBP10, FAM13B, RAP2B, MOCS3, GPD2, GCC1, SENP1, GIMAP7, TRAT1, MDM2, CBLL1, SKIC3, ATAD2, PRKCQ, PPP4R3B, TCF12, TAF3, SEC14L2, CST7, GGCT, NEU3, DR1, SMCHD1, TRIM35
Column: Table13.xlsx-white-Unnamed_1
Caption: Click here for additional data file

Genes (201): CCNJL, RIPOR2, VAT1L, MCL1, CD82, MPZL3, SVIL, ARAP1, IL18RAP, PTAFR, RUFY4, DHX34, CXCR2, CD101, GADD45A, RRAGD, FAS, TNS1, TBC1D10B, TAPT1, TCN1, DAGLB, MXD1, CD68, PLEKHO1, RGS2, SDS, SAXO6, MARCKSL1, DENND5A, RARA, GLIPR1, CDKN2B, SORL1, TUT7, CFAP54, SLC16A12, SPIDR, CDC37L1, ANXA1, NYX, UBXN8, SRI, SLC25A19, CREM, ALOX15, ETV6, USF1, GADD45B, DEF8, CNOT11, WDFY3, STX6, FCAR, ARAP3, UBAP1, MAX, HLX, SLC2A3, GCA, SRPK2, ADGRE5, SLC25A33, ARG2, NFKBIA, CDS2, ADGRE3, STX3, DHRS9, OAZ2, OTOA, SLC2A9, ATP8A2, C5AR2, EHD1, SOX15, SEMA7A, STEAP4, CDIPT, IL22RA2, PMAIP1, IFNGR2, GPBP1, SPMIP6, UBC, RAF1, RNF150, AGK, MEFV, OSCP1, TARS1, KCNJ2, DBNDD1, XKR8, GPX3, KLF6, ZFYVE28, KDM4B, ZFP36, TGFA, AMPD3, DACH1, XPO6, CPNE5, SOCS3, ICAM3, VNN2, ZRANB1, NFE2, LITAF, DGAT2, SLC30A4, GPAT3, RHBDD2, SAMSN1, DEDD2, CD24, SGK1, SBNO2, TMEM164, FAM110A, IFNAR2, TNK2, MYRF, NUDT7, SCN2B, PPP2R5A, GAB2, SNX18, CYTH4, SHE, MS4A8, TDRD10, LONRF3, BASP1, CDA, TNIP1, NDEL1, SAPCD1, ZDHHC18, NCF1, NFAM1, CRISPLD2, UBE2B, JAML, CHIC2, PEAK3, SQOR, HECW2, CEBPB, MCTP2, SRGN, CRKL, PPP1R3B, VASP, ZNF839, WDR45B, WLS, UPP1, PNRC1, PLBD2, PDCD1LG2, GTF2B, MCF2L2, MARCKS, IL15, ELL, IL1B, ARRDC4, MYD88, PIGB, C5AR1, PFKFB3, BST1, ATG2A, ACAA1, KDM6B, SELL, TRPC6, SDCBP, CCM2L, CCR1, CNR2, MXD4, CXCR1, IL17RE, GAPT, DDIT3, SH3BP2, TARM1, PHACTR2, NUDT3, PLEK, TANK, DCAF12, GRB2, NHERF4, ETS2, EZH1, SLC45A4, TMEM198
Column: Table13.xlsx-yellow-Unnamed_1
Caption: Click here for additional data file

Genes (13): SETX, POLR3GL, PDGFB, ADORA2A, KLRB1, XCL2, KLRD1, UNC13A, GPT, TXK, TIMP3, GCNT1, AMPH
Column: Table10.xlsx-yellowgreen-Unnamed_19
Caption: Click here for additional data file

Genes (28): DGKD, RORC, MBD4, ALAD, GYG2, CA5B, RPS6KA5, PBX1, GLS, GTF2I, BCR, ALG13, BOK, GSTO2, CXCL12, TRAF3IP2, BIN1, EGR3, IL27RA, GYPC, SERPING1, ACVR2A, SEPTIN1, DNAJC1, CD247, ABCB6, GPR35, PDK2
Column: Table10.xlsx-darkred-Unnamed_19
Caption: Click here for additional data file

Genes (32): SORD, DCTN5, ROR2, ATP6V1D, MPV17L, TLR2, MMP14, HCLS1, NCF4, CYFIP1, NSDHL, PLOD1, PRIM2, STAM2, GSR, GPHN, MAPKAPK3, LMNB1, ADPGK, PYCARD, UGP2, GNG10, GLYCTK, ETHE1, YARS1, CYP3A4, COX15, ABAT, CNDP2, NDUFA5, FUT4, MTHFD1L
Column: Table11.xlsx-darkgreen-Unnamed_19
Caption: Click here for additional data file

Genes (26): POLD4, VEGFB, HS3ST1, KLF2, KCNK10, PRMT5, ST3GAL4, HHEX, CRAT, PDXP, FBP1, CTU1, HDAC9, UBE2E2, TJP2, PIK3C2B, DNAH8, GALNT7, RXRB, BCAT2, MKNK2, CYSLTR1, IL2RG, PTPN6, TNFRSF13C, DEPDC5
Column: Table11.xlsx-darkgrey-Unnamed_19
Caption: Click here for additional data file

Genes (24): CHI3L2, SMYD2, HBB, PCTP, KLF1, GRHL1, CA2, TEP1, SSX5, STRADB, ENTPD6, DMAC1, PTPRS, DNAH2, CTU2, ARFIP2, ZNF205, AREG, CEP72, REEP1, IDH3B, ALAS2, ARG1, SLC39A11
Column: Table11.xlsx-darkmagenta-Unnamed_9
Caption: Click here for additional data file

Genes (10): ENTPD6, ATP5F1E, ALAS2, IDH3B, CTU2, AREG, CA2, ARG1, SMYD2, STRADB
Column: Table11.xlsx-darkmagenta-Unnamed_19
Caption: Click here for additional data file

Genes (41): NAV1, NR4A1, ACE, CKB, MVP, SLC2A6, PGM2, SUMO3, ENO3, AASS, FOS, MIEF2, CCDC88A, SPIRE2, MYOF, RHCG, NR1H3, ITGB1, NEDD1, KLF15, GSAP, B3GNT3, MITF, SH3PXD2B, ADAP2, ALDH4A1, ATP10D, CXADR, SGSM1, SH2D1B, IFT27, DNAJC13, FCGR3A, GPT2, PLAGL2, SBF2, PDE4DIP, EBI3, SYCP2, CALCRL, TNFSF9
Column: Table11.xlsx-darkolivegreen-Unnamed_9
Caption: Click here for additional data file

Genes (37): NCMAP, TNR, BLNK, SLC29A2, SLC16A11, ITGA2, B3GALT4, SLC35B2, SYTL1, MMP11, RAB30, GIPC1, CACNB1, THRA, PTCH1, NDRG4, GALT, STX10, TEAD3, POLD1, SLC25A12, CRACR2B, PLA1A, RNASEH2A, GPR19, SEMA4B, FBXL8, TRIM28, LMF2, HMGA1, PNPLA2, SLC48A1, THEM4, MAZ, HVCN1, TRIM2, STX12
Column: Table11.xlsx-darkorange-Unnamed_9
Caption: Click here for additional data file

Genes (18): POLD1, TNR, THEM4, GALT, SLC29A2, PTCH1, STX10, B3GALT4, ITGA2, ACY1, PNPLA2, TEAD3, TJP3, BLNK, THRA, PSD, CACNB1, PLA1A
Column: Table11.xlsx-darkorange-Unnamed_19
Caption: Click here for additional data file

Genes (12): H3-3B, H2BC5, DOLK, SMARCAD1, MPI, NHERF1, SAV1, DERA, XXYLT1, NUP133, HDDC3, EPN2
Column: Table11.xlsx-darkturquoise-Unnamed_19
Caption: Click here for additional data file

Genes (11): ALG10, SCARB2, BRIP1, ACTN3, CHEK1, UBA2, PHOSPHO1, AFG2A, HACD3, ACSS2, SYNJ2
Column: Table11.xlsx-paleturquoise-Unnamed_19
Caption: Click here for additional data file

Genes (21): HSF2, POMC, RBBP7, JAM2, SNRPG, ELL3, EVC2, MBD2, ZNF143, HSPB8, DYNLL1, KLRF2, LSM7, STON2, CCDC3, ANAPC15, SLC19A3, VAV2, DUSP22, GRIA1, SMARCB1
Column: Table11.xlsx-saddlebrown-Unnamed_9
Caption: Click here for additional data file

Genes (10): JAM2, GRIA1, LSM7, SMARCB1, POMC, EVC2, SLC19A3, TUBA1C, VAV2, DYNLL1
Column: Table11.xlsx-saddlebrown-Unnamed_19
Caption: Click here for additional data file

Genes (17): RASA2, CERS6, S1PR1, AXIN2, CNTNAP1, NR1D1, STEAP2, AHCYL2, CDC25B, PDK1, KLHL9, CYP2U1, MLLT3, CASTOR2, LEF1, TXNRD3, CYTH3
Column: Table11.xlsx-sienna3-Unnamed_19
Caption: Click here for additional data file

Genes (37): PDE5A, KIFC3, IKBKB, PCNT, POLR3G, KLHL26, SEC61A2, SLC25A37, DCAF4, TOR1B, CRTC1, MYSM1, ZNF862, CA4, NAPA, SYNPO2, NUP214, SLC9A8, ABHD1, CDK11B, DNAAF5, WRNIP1, SPPL2B, ALDH5A1, TIPIN, PRKDC, RAB11FIP3, MOV10, GBP5, NLRC5, PI4KA, TRIM5, NXPH4, SZT2, RPP30, ELAC2, NDUFAF5
Column: Table11.xlsx-skyblue-Unnamed_9
Caption: Click here for additional data file

Genes (15): NDUFAF5, RPP30, NUP214, ALDH5A1, CA4, H2AC4, PRKDC, RAB11FIP3, SEC61A2, PI4KA, TENT4A, NAPA, POLR3G, PDE5A, IKBKB
Column: Table11.xlsx-skyblue-Unnamed_19
Caption: Click here for additional data file

Genes (17): SDC3, ITPK1, GALM, IQGAP1, ZNF275, SLC11A2, LRP1, ADAM17, IL17RC, IDS, PIAS2, FFAR2, ALDH3B1, LRP5, SMCR8, KIF5B, PHLPP2
Column: Table11.xlsx-steelblue-Unnamed_19
Caption: Click here for additional data file

Genes (29): THEMIS, MAP4, DPP8, MYEF2, RPP14, RFC1, SFT2D2, RHOBTB1, ZNF146, APOLD1, EOMES, GUCY2C, AP5M1, MBTPS2, ATM, SLC7A1, PM20D1, FSCN1, CCNT1, PCGF5, TRIP11, IL21R, TBC1D2B, PPIL4, SLC9A9, FBXO7, IKZF4, CIT, IKZF1
Column: Table11.xlsx-violet-Unnamed_9
Caption: Click here for additional data file

Genes (9): RPP14, GUCY2C, EML4, MBTPS2, SIKE1, RHOBTB1, IL21R, ATM, RFC1
Column: Table11.xlsx-violet-Unnamed_19
Caption: Click here for additional data file

Paper: PMC8559434 (part 3 of 3)
